Source: Rummagene, which extracts columns of genes from supplementary tables. Genes are given as human symbols even where the study used another organism, and not in the table's order.

Genes (7): ATP5PF, F2, F3, F5, F7, F8, F9
Column: 41598_2025_Article_91443.nxml-Table_1-Rupture

Paper: PMC11868552
